Source: Rummagene, which extracts columns of genes from supplementary tables. Genes are given as human symbols even where the study used another organism, and not in the table's order.

Genes (1305): EIF2AK3 SENP1 PDGFD MARVELD3 TLE4 BCL7A LRIG1 SEMA4B THBD DDR2 CLDN7 CDC42 MED7 F2RL2 MAP2K1 USP9X ASCL1 TNFRSF11A PPARG ONECUT2 ZFP36L1 ID2 HOXA9 EGLN3 ABL1 SEMA5B NAP1L2 MTF2 PGF VHL SLC2A1 RBP2 MED30 TJP1 TRPC5 FGFR2 POPDC1 NANOS3 MSN EIF2AK2 AJAP1 SPOP BOP1 RNF43 ELK1 AXL DKK1 UFL1 MTDH MRTFA EZR ETV4 RBBP4 H2AZ1 IL4 SCEL PTPN11 NR1I2 NHERF1 EGF NFIL3 S100A4 KBTBD8 SAP30 USP22 CD151 SRF LEP GLIPR2 FGFR1 HNF4A SOX18 GAB2 PUM1 IGF1 NUMB AQP9 GREM1 CXCL13 NOTCH2 HGF KDM5B GPC3 HSF1 CXCR4 TWIST1 HDGF LTBP3 HOXD9 NCOA3 DNMT3B ALK GAPDH ERBB4 DNMT3L SMARCA4 FSCN2 RAB22A NUCLEOLIN PDCD2 NPPA EFEMP1 MLLT3 HTN1 MUC4 GATAD2A CLK2 CSF2 CEP164 PHF5A SATB2 CCR9 MBD3 PIN1 CCL3 TGFB2 HOXB9 FUT4 STAT3 HOXB4 CDH13 CUL4A SIAH2 ETS2 FOXN1 MSLN TUFM CLU TMPRSS4 PEF1 ACTA2 PCBP1 ZIC3 NCSTN SOX4 FRZB TGFA HNF1B RASSF1 HBEGF HMGB2 ANXA2 MUC1 FGF9 SOX2 WNT11 PARP1 OSR2 KLF5 MTA1 SEMA6B CDKN2C MAP3K7 YJEFN3 ELSPBP1 TIMP1 FAM3C FST SEMA4G CXCL5 WNT7B FOXO3 PITPNM3 MAPK8 CSK CX3CL1 JUN RUNX1 MARVELD1 HPGD TXN MED21 TFDP3 SMC1A ARB2A VPS72 PRSS8 ING4 TRIM6 MRTFB RHOC MICAL2 LOXL3 PTGS2 PIM2 ISL1 CUX1 MTA3 TBX5 SOX8 KCNH1 BRD7 LEF1 OCIAD1 ITGA6 CREBBP HOXA10 VDR AFAP1L2 TNFSF10 TBX2 SEMA4A SETD7 ETS1 NRP1 ALX4 ITCH DNAJB6 IL22 OTUD5 TRIM11 MMP11 CAV1 YBX1 SCUBE3 FGF19 BBS12 RBPJ SMAD3 MMP14 MED6 CTSL ATM SPP1 NREP SMO IL27 ZHX2 MED12 PARD3 AURKA ETV1 TGFB3 NLRP3 FZD7 RGCC CCL5 CXCL8 KDM6A AXIN1 RUNX3 KDM6B KLF4 PUS7 KDM2B NKX6-1 TM4SF5 SMAD9 TLR4 E2F1 PDCD1 EFNB2 TUFT1 ZNF143 FBXO11 TP63 TRIM71 HDAC4 AGER VEGFC PDE4A LIMS1 CXCR2 MMP3 IRGM AR MYCN HNRNPAB VCAN SIM2 CDH5 CA9 SETD6 NRTN ARID1A SEMA6C BMP4 TAB1 IRF8 IL23A FERMT2 PAX2 SCRIB LGR5 CCR5 PDGFRA SETD2 EPHB3 PARD6A MAPK1 SEMA3E PBX1 IGFBP7 KDM4B LIG4 TP53BP2 SKP2 WNT6 GNA13 TNC PEG10 EIF5A2 IGSF8 BCL7B F11R NTN4 ZNF706 HAND1 SIRT1 TBX1 CCN2 CCL21 CYP7B1 GEMIN2 YPEL3 SCIN RADIL SIX2 KDF1 TIMP3 RNF111 MICALL2 DPF2 EIF2S1 ACTL6B PIK3R3 ZYX IDH1 BCL7C GATA2 VSIG4 HINT2 PRDM15 SPI1 NOTCH3 CD14 GJA1 ASCL2 HDAC6 KIT GSC DVL2 MEF2C EMP3 TRPM8 GMNN LMNA HDAC9 CCNG2 NMI RBM24 RET RELA ACTN4 MSX2 TIMELESS EPHA4 SPRY1 PPP1R8 MEF2D TAF5L ZBTB16 RPS6KB1 HOXA7 CCN6 HDAC1 NDRG1 NRP2 AKT1 EP300 LMBR1L PHOX2B EFNB1 BBC3 ILK HDAC2 WWOX ERBIN RASA1 VTN LAMA1 LAMC2 SLC9A1 ACTG2 CRIPTO CNTN1 LGR4 SENP2 RPS7 PTK2 CTNNBIP1 SERPINE1 SAP130 FOSL1 KDM5A SEMA3C PTX3 BRD4 HTR2B ABCG2 STK26 STAT5B MAD2L2 SPDEF SP7 CREB1 KCNN4 CD34 LHX2 PCMT1 TIMP2 UHRF1 AGR2 SATB1 PDGFB ZNRF3 CRIM1 IL17RD HS6ST2 PTP4A2 SOX21 EXT1 HSPB1 DAB2IP ZNF746 TBX3 EXOC7 CDX2 TXNIP PFN2 S100P BIRC2 SMC3 SMARCA2 EGFL7 LIF KRAS STAT1 CTNND1 CRYAB SRC MCRIP1 TNFSF11 BCL2 S100A9 DMRTA2 HIC1 EIF4E ERCC2 ATXN1 LDB2 F3 ADAM12 NR2E1 SOX10 RAC1 ESR1 MAP3K4 TSC2 VASH2 FSCN1 LAMA5 YTHDF2 CCN5 PAK1 PDCD4 TIPE2 ESRP1 EZH2 ALAD TAPT1 GBX2 JARID2 SHB YWHAG AJUBA GPM6A PCGF2 P2RY2 AMHR2 EOMES OGT FOXN3 TGFB1 SLC4A11 HOXB13 ZC3H13 CDK2AP2 CSNK2B CAPNS1 GKN2 FGF1 OSM MACC1 UBR5 TRIM16 HDAC3 ANGPTL4 NRG1 TIAL1 CXCL16 GLI2 TRAP1 UCP2 GPR32 IL6R ESR2 IL17A FBLN1 XRN2 SMARCC1 FOXM1 TNS1 LOX MSI2 CD36 GOLGA2 NOTCH4 EPHB2 EGFR BABAM1 F2R CXCL9 SNAI1 MAPK3 DCLK1 NANOG TCF21 JUNB PPM1D CUL3 CHD4 CD82 MMP9 FHL1 EIF3I KAT2B GBA1 FZD1 NUBPL SETDB1 BMPR1A HES1 YY1 IL11 ING1 PRDM14 PRKCI SKI MDM4 BYSL CD109 ZNF322 SINHCAF SEMA3B ELAVL1 S100A8 LATS1 ERF HOXA3 BMP7 GOLPH3 GLO1 KRT8 MDM2 C5AR1 NKX2-5 KLF8 PWP1 NOLC1 EED NOTCH1 ARIH2 CTC1 SP1 PDCD6IP DLX4 JAG1 ERG CEBPB CORO1C SUDS3 IKBKG CTNNB1 PRUNE1 RBFOX3 SOD2 TSC1 CXCL12 MITF TERT LMNB1 HAVCR2 HSPB2 RPL22L1 ARID4A RBM8A TAF6L STIM1 ELK3 MUC2 BRMS1L CNOT1 CDK6 TRIM28 FOXC2 PRDX1 KHDRBS1 MYOCD CCL18 PADI4 LYPD3 MYBL2 LIMA1 FKBP5 BHLHE40 FAS TCF7 L1CAM COL8A1 NFE2L2 CAMK1D KLF10 SIN3A EDNRB LYN EPB41L5 TIAM1 ST14 PROX1 NAMPT CYB5R1 KAT8 EPS8 ITGB4 HRAS HMGB3 PAK5 CRK PDX1 SLIT3 ROR2 BDNF ADAM17 FCN2 HMX2 FLOT2 ECT2 GH1 NR1H3 ZMYND8 VIM MGAT3 THOC2 GSK3A HSPA9 MST1R VANGL1 OCLN MAGEC2 SLC39A6 FHOD1 ISG15 PRKCE PAWR BRCA2 CTBP1 GRIN1 IL1B RAF1 RACK1 CDK12 WDR43 ART1 TBL1XR1 VSNL1 EHD2 MAP4K4 ZFYVE9 SHH CEACAM6 MED1 CDH11 RARB TGFBR1 SIX1 MAP3K3 HK2 MSX1 FERMT1 AXIN2 IL18 SEMA3A CEACAM1 FSTL1 PEAK1 CCND1 LRRFIP1 UHRF2 CBLB PRMT1 PITPNM1 CCNE1 CITED1 TUG1 FGF2 WNT3A FBXL17 SHOX2 SFRP2 TET3 SLC30A7 MUC16 SPZ1 SNAI2 MTUS1 FBXO45 TRIM33 ARRB1 KAT2A WASF3 TXN2 YWHAZ MEOX1 ID4 PTPN14 GLI3 HPSE ZEB1 EIF5A STIM2 POGLUT1 KDM1A TGM2 MTOR CIRBP ALDH1A1 PAK4 ATXN1L EHMT2 CCNA2 GLRX FGF4 DDR1 HNRNPU WNT8A CDH2 ANG KLK6 SERPINB4 EDNRA TET1 CLDN1 NR2F2 HOXD4 SEMA5A SH2B3 TCF15 JAK3 HMGA2 FOXJ2 SPARC GPI GOLM1 MMP19 TP73 CYP1B1 EPCAM BMI1 MCL1 BRF2 KRT19 PROP1 NFIB FASN CBY1 FOXR2 NUCB2 MAPK14 CCL25 TACC3 ARHGEF12 OLA1 GRN GSN FZD2 CYP4Z1 NANOGP8 EGR1 SERPINI1 PDPN EDN1 PKD1 POMC SEMA4D BTBD7 NF1 PTPA PTPN6 NEUROG3 ROS1 FN1 TRIM37 EPO HOXA13 GATA4 DHX36 RUNX2 MMP7 BCL6 PLAGL2 WNT5A KRT18 VEGFA LCN2 TWIST2 CDH1 MMP2 SFRP1 RAB43 LRP5 SEMA4F ACKR4 GLI1 SMYD5 CKS2 TRIM62 SHC4 IL6 CD44 ST8SIA1 PHF19 JAK2 DYRK2 LTBP1 CMTM8 CDKN2A GRHL2 ITGA2 HSPA4 PSME3 MZF1 GATAD2B PRKAA1 CARD10 UIMC1 WNT10A TLE1 VWCE SFN CNOT2 SPRR2A CIP2A MTCH2 HOXB7 NIPBL CFTR AGO2 MMD PAQR3 BAG3 PTPRC RHOB NF2 STC2 LRP6 FMR1 CDKL2 PRKCQ AGO3 STAT5A DKK3 TCF4 SUZ12 MYC ZFP36L2 SOCS3 CDK13 TEAD4 SIRT6 VGLL4 CCL20 REPIN1 IDH2 KAT5 IFT20 BSG CDK3 NKAP CNOT3 ZEB2 FOXC1 PEBP1 CCL22 PHF10 HSP90AA1 CTHRC1 TGFBR2 ACTL6A ANXA1 LRG1 ARMC8 CLDN4 EHD1 MGLL HAS2 SMARCB1 EIF4G1 CRKL TFCP2 FSHR CEBPA KIF5B NOG AQP5 SMARCE1 ERRFI1 ALDOB PIK3CA MMP1 SOX11 CEP120 TNF SHC1 WNT9B BCL2L1 UBE3C CDK14 PBXIP1 CD274 PPARGC1A MAGED1 RNH1 CCN1 KLHL12 XRCC5 FLT1 SMAD4 CBR1 PSTPIP1 EPHA8 TP53INP1 SPOCK1 SMARCD1 FOXO4 ERN1 EML4 LDB1 PTCH1 AKTIP GDNF MTHFD2 ROR1 POU5F1 PAG1 ROCK1 CCR6 ALX1 HRG ARHGEF2 SPHK1 SART3 PRICKLE1 BRMS1 CCR2 AHR FGF10 EDN3 LASP1 AGTR1 KL IGF1R RIF1 BRCA1 PRKCA NFKB1 FOXA2 EPAS1 SKP1 OVOL1 ZFP36 S100A6 PTPRZ1 ATP5MK NFIC MECOM PTEN DLX2 PLS3 TBXT CDK5 ITGA5 N4BP2L2 SMAD7 FOXQ1 RDX TP53 PTHLH PHLDA2 RDH10 RBBP7 OPRM1 HDAC5 KRT7 ACE BATF2 ABCB1 SOX3 CYP3A5 TBK1 ESRRB STK33 PBX3 WWTR1 ING2 GJB2 TYMS SEMA3G CITED2 PTN NUDT21 SAP30L NR2C2 TLN1 PRKAA2 SEMA3D BATF SNW1 PLXND1 SOX5 HMOX1 CCNDBP1 BCL9 APBB1 LIN28A KAT7 NME1 KMT5A GNL3 ARID4B A2M MCAM HIF1A GSK3B YAP1 SUFU PKP3 TEAD2 MED15 NEDD4L SKIL PSMD11 PDGFRB FOXA1 DAB2 ABCC3 DNMT1 SDC1 SREBF1 FURIN CXCL14 ZNF281 RHOG KLF6 EPHA2 ID1 GLS FBLN5 ADAM10 BIRC5 SCUBE2 PDCD6 WT1 SAV1 IRS1 S100A2 PROM1 TYRO3 JAG2 SRI SERPINF1 RHOA FHL2 GATA1 NUAK1 PAFAH1B1 RARG NES WNT1 FOXO1 ADIPOQ NTN1 SFTPC SOX17 FOLR1 TPBG CD24 ITGB3 WNT2B ZNF217 PRRX2 SIRT3 NODAL TNXB TCF3 MED27 ESRRA NDRG2 SETD1A HSPA5 OSR1 ALDH1A2 SEMA7A SEMA6D MYD88 EVI2B PLAUR PHACTR4 BMP6 RNF8 FLNA MED14 PHLDA1 NOX1 HIP1 CAVIN1 ANPEP CERS6 KRT17 CCL19 LOXL2 TNFSF15 REST KLF17 SON XBP1 OVOL2 GJB1 HMGB1 CEACAM5 ZBTB33 SEMA4C MYB MRC2 BICRA BCL9L HIPK2 GDF15 LGALS3 FOXP2 DDX5 EXOC4 IGFBP3 KDR MAPK7 HAND2 PRRX1 KDM3A WNT7A UCHL3 SIAH1 CRMP1 CDKN1B CCND2 CYP26C1 RASAL2 GATA6 ELL3 FBP1 QKI KITLG NFKBIA ANXA6 WNT5B SOX9 GATA3 PITX2 TNFSF12 ESRP2 SEMA6A F2 LBH HS3ST3B1 THPO CRP ENG GLS2 ITGB1 HES5 SMAD2 EEF1AKMT4-ECE2 SMURF2 SALL1 PAX8 H2AX PTP4A3 PROKR1 NTRK3 PEBP4 LEFTY1 CPEB1 HOOK1 SS18 DGCR8 TRPS1 CSPG4 SDC2 CTSZ LETMD1 CEMIP ITGA3 PLAC8 BICRAL CHD3 MMP13 CDKN1A MYL2 ACTB PGRMC1 MED28 BTRC PRKDC TGFB1I1 TEAD1 MTA2 WNT3 ITGB6 TCOF1 RB1 RORC AQP3 PCSK1 FBXW7 VCP AKT2 TACSTD2 HDAC8 IFT88 G3BP1 LGALS9 NR5A2 TBX20 BMP2 ETV6 MMP8 IMP3 NR4A1 NELFB BGLAP ADM FGF8 ELF5 CD63 ERBB2 CCR7 RGS3 BRD9 PCDH9 ST6GAL1 BRAF EPB41L3 SOX6 ACVR1 KDM4C IRF6 NSUN2 WNT10B EPOP POFUT3 ANXA5 ENO1 COL8A2 SQSTM1 FOXK2 PLA2G4A SPRY2 SALL4 DICER1 CCL2 MET NKX3-2 INPP4B CAPZA1 EEF1D METTL3 METTL5 TP53BP1 ROCK2 MDK SEMA3F POSTN GIPC2 HESX1 CHD2 STK11 MICA IRS2 NTRK2 PIK3R1 MED17 LGALS1 PIM1 DAPK1 FRAT1 TGFBR3
Column: 12672_2025_2866_MOESM1_ESM.xls-All-Supplementary_Table_S1_The_stemness-_and_EMT-related_gene_signatures; 12672_2025_2866_MOESM1_ESM.xls-1488_genes-Gene

Paper: PMC12177122
